Paper: PMC13691310
Source: Rummagene, which extracts columns of genes from supplementary tables. Genes are given as human symbols even where the study used another organism, and not in the table's order.

Column: mmc1.pdf-1-Unnamed_0; mmc8.pdf-6-Unnamed_0
Genes (10): APOE, B2M, CCR5, CTLA4, DNMT1, EMX1, ETV5, GAPDH, HMGA1, KDM4A

Column: mmc1.pdf-5-Target_gene; mmc8.pdf-10-Target_gene
Genes (7): CCR5, CTLA4, ETV5, GAPDH, KLF4, MYOD1, POU5F1

Column: mmc2.xlsx-Sheet1-Target_Gene
Genes (16): AIFM1, APOE, B2M, CCR5, CFTR, CTLA4, DNMT1, EMX1, ETV5, GAPDH, KDM4A, KLF4, MYOD1, POU5F1, RUNX1, TET1
